Source: Rummagene, which extracts columns of genes from supplementary tables. Genes are given as human symbols even where the study used another organism, and not in the table's order.

Genes (22): TLR4, RELB, MT-CO2, CD33, IL6, SOCS1, CR1, TREM2, MEF2C, IL10, TNFAIP3, TRAF6, ABCA7, IRF3, EPHA1, TSC1, CCL2, CD14, ABCA1, ARG1, INPP5D, IRAK4
Column: v1.xml-Table_I-Gene

Paper: PMC8096651
